Paper: PMC6954113
Source: Rummagene, which extracts columns of genes from supplementary tables. Genes are given as human symbols even where the study used another organism, and not in the table's order.

Column: 41598_2019_56695_MOESM1_ESM.docx-0-Gene
Caption: by the Puigvert Foundation, as standard protocols, and can be seen in Supplementary Table **S1**  Supplementary Information
Genes (22): ERCC2 ERCC4 GPX1 GPX4 GSTO1 GSTO2 GSTP1 ICAM1 IL1A IL4 IL6 KL MGP MTHFR SHROOM3 SLC7A9 SOD1 SOD2 TGFB1 UMOD VEGFA XRCC1

Column: 41598_2019_Article_56695.nxml--Function_group
Caption: Table **3**  Positive associations found between candidate SNPs and chronic kidney disease (CKD) susceptibilitySNPGPX1GSTO1GSTO2UMODMGP
Genes (12): AGT CAT GPX1 GPX3 KL MUTYH NR1H2 SHROOM3 SOD1 SOD2 UMOD XRCC1

Column: 41598_2019_Article_56695.nxml--Gene
Caption: Table **3**  Positive associations found between candidate SNPs and chronic kidney disease (CKD) susceptibilitySNPGPX1GSTO1GSTO2UMODMGP
Genes (5): GPX1 GSTO1 GSTO2 MGP UMOD
